Source: Rummagene, which extracts columns of genes from supplementary tables. Genes are given as human symbols even where the study used another organism, and not in the table's order.

Genes (155): AAAS, ABCA4, ABCB6, ABCC6, ACADSB, ACKR1, ADAR, ADSL, AGXT, AIRE, ALDOB, ALOXE3, AMPD1, ANK1, ANO5, ASS1, ATP7B, BCHE, BFSP1, BMP4, BTD, C19orf12, C6, C7, C9, CBS, CC2D2A, CCBE1, CCDC170, CCNO, CEP152, CEP290, CFTR, CHST8, CLCN1, CNGB3, COL4A2, CPLANE1, CPT2, CRIPTO, CTH, CYP21A2, CYP24A1, DARS2, DDX11, DHCR7, DNAH7, DNAI1, ECE1, EDAR, ENAM, ERCC4, EXOSC8, F10, F11, FAH, FANCE, FANCL, FCGR3A, FLG, G6PC1, GALNS, GALT, GBA1, GDF2, GFER, GJB2, GLA, GNB3, GNPTAB, GNRHR, GRHPR, GRIP1, HBD, HESX1, HFE, HPGD, KCNK18, KCNQ1, KRT81, KRT85, LDLR, LIPA, LPL, LRP2, MASP2, MBL2, MEFV, MKS1, MMACHC, MMP9, MPO, MPZ, MTHFR, MTO1, MYMK, MYO18B, NANOS1, NHERF1, PADI3, PAH, PCARE, PCDH15, PEX6, PHYKPL, PKD1, PPOX, PQBP1, PRODH, PROKR2, PROS1, RAPSN, RBM8A, RHD, RTEL1, SBDS, SCN9A, SCO2, SERPINA1, SERPINA6, SERPINE1, SH3TC2, SLC12A3, SLC22A5, SLC26A4, SLC34A1, SLC34A3, SLC36A2, SLC3A1, SLC5A2, SLC6A20, SLC7A9, SLCO1B1, SMN2, SOD3, SPINK1, SPRY4, SPTA1, SQSTM1, SURF1, TACR3, TBC1D20, TGFBI, TGM1, THSD1, TMC1, TMPRSS15, TMPRSS3, TNFRSF13B, TPMT, TSHR, USH1C, USH2A, ZEB1, ZFPM2
Column: Data_Sheet_2.XLSX-Rare_diseases-Unnamed_2
Caption: known rare disorder/condition with some of them carrying multiple pathogenic variants, median = 4 (**Supplementary File S2**)  Contains variant information related to patient information, methodology, rare diseases, drug-response, actionable conditions, and VUS  Click here for additional data file

Genes (12): ANKK1, CYP2B6, CYP2C19, CYP2C9, CYP2D6, CYP3A5, CYP4F2, IFNL4, SLCO1B1, VKORC1, XPC, XRCC1
Column: Data_Sheet_2.XLSX-Drug_response-Unnamed_1

Genes (28): AIP, ANK2, APC, CFTR, CHEK2, CTRC, F2, F5, GLA, GPD1L, HABP2, KCNE1, KCNJ2, KCNQ1, LPL, MSR1, MUTYH, MYH7, NBN, PDE11A, PRLR, RAD50, RET, RNASEL, SCNN1B, SPINK1, SRGAP1, STK11
Column: Data_Sheet_2.XLSX-Actionable_conditions-Unnamed_2

Genes (40): ABCC8, APOE, ATP7B, BRCA2, CACNB2, COL3A1, COL5A1, EGFR, FANCA, FBN1, FH, FKTN, FLNC, FOXE1, GAA, GCKR, GNAS, HABP2, HNF1A, KCNA5, KCNH2, KCNJ8, KCNQ1, LDB3, LDLR, MED13L, MLH3, MYBPC3, MYH7, MYOZ2, RAD54L, RYR1, RYR2, SCN10A, SCN5A, SDHC, TGFBI, TGFBR3, TLL1, TXNRD2
Column: Data_Sheet_2.XLSX-Potentially_pathogenic_VUS-Unnamed_2

Genes (172): AIP, AKT1, ALK, APC, AR, ATM, ATR, AXIN2, BAP1, BARD1, BAX, BLM, BMPR1A, BRAF, BRCA1, BRCA2, BRIP1, BTK, BTNL2, BUB1B, CASP10, CDC73, CDH1, CDK4, CDKN1B, CDKN1C, CDKN2A, CEBPA, CEP57, CHEK2, CTNNB1, CYLD, DCC, DDB2, DICER1, DIS3L2, EGFR, ELAC2, ENG, EP300, EPCAM, EPHB2, ERBB2, ERCC1, ERCC2, ERCC3, ERCC4, ERCC5, EXT1, EXT2, EZH2, FANCA, FANCB, FANCC, FANCD2, FANCE, FANCF, FANCG, FANCI, FANCL, FANCM, FGFR2, FGFR3, FH, FLCN, FOXE1, GATA1, GATA2, GPC3, GREM1, HABP2, HNF1A, HNF1B, HOXB13, HRAS, IRF1, KIT, KLF6, KRAS, LIG4, LZTS1, MAD1L1, MAX, MC1R, MDM2, MEN1, MET, MITF, MLH1, MLH3, MRE11, MSH2, MSH3, MSH6, MSMB, MSR1, MUTYH, NBN, NF1, NF2, NRAS, NSD1, PALB2, PALLD, PHOX2B, PIK3CA, PMS1, PMS2, POLD1, POLH, PPM1D, PPP2R1B, PRF1, PRKAR1A, PRKN, PRSS1, PTCH1, PTEN, PTPRJ, RAD50, RAD51, RAD51C, RAD51D, RAD54B, RAD54L, RASSF1, RB1, RB1CC1, RECQL4, RET, RHBDF2, RNASEL, RPL11, RPL35A, RPL5, RPS10, RPS17, RPS19, RPS24, RPS26, RPS7, RUNX1, SBDS, SDHA, SDHAF2, SDHB, SDHC, SDHD, SLX4, SMAD4, SMARCA4, SMARCB1, SMARCE1, SPINK1, SPRED1, SRD5A2, STK11, SUFU, TGFBR2, TMEM127, TP53, TP73, TSC1, TSC2, VHL, WRN, WT1, WWOX, XPA, XPC, XRCC2, ZFHX3
Column: Data_Sheet_1.XLSX-Hereditary_cancer-Input
Caption: (Kalia et al., 2017). The virtual gene lists per panel can be found in **Supplementary File S1**  Contains lists of genes for each category of virtual panels  Click here for additional data file

Genes (184): AIP, AKR1B1, AKT1, ALK, ANTXR1, APC, AR, ARTN, ATM, ATR, AURKAIP1, AXIN2, BAP1, BARD1, BAX, BHLHE40, BLM, BMPR1A, BRAF, BRCA1, BRCA2, BRIP1, BTK, BTNL2, BUB1B, CASP10, CDC73, CDH1, CDK4, CDKN1B, CDKN1C, CDKN2A, CEBPA, CEP57, CHEK2, CTNNB1, CYLD, DCC, DDB2, DICER1, DIS3L2, EGFR, ELAC2, ENG, EP300, EPCAM, EPHB2, ERBB2, ERCC1, ERCC2, ERCC3, ERCC4, ERCC5, EXT1, EXT2, EZH2, FANCA, FANCB, FANCC, FANCD2, FANCE, FANCF, FANCG, FANCI, FANCL, FANCM, FGFR2, FGFR3, FH, FLCN, FOXE1, FZR1, GATA1, GATA2, GPC3, GREM1, HABP2, HNF1A, HNF1B, HOXB13, HRAS, IRF1, KIT, KLF6, KRAS, LIG4, LZTS1, MAD1L1, MAGI1, MAX, MC1R, MDM2, MEN1, MET, MITF, MLH1, MLH3, MRE11, MRPL36, MSH2, MSH3, MSH6, MSMB, MSR1, MUTYH, NBN, NF1, NF2, NRAS, NSD1, PALB2, PALLD, PHOX2B, PIK3CA, PMS1, PMS2, POLD1, POLH, POLQ, PPM1D, PPP2R1B, PRF1, PRKAR1A, PRKN, PRSS1, PTCH1, PTEN, PTPRJ, RAD50, RAD51, RAD51C, RAD51D, RAD54B, RAD54L, RASSF1, RB1, RB1CC1, RECQL4, RET, RHBDF2, RNASEL, RNF2, RPL11, RPL35A, RPL5, RPS10, RPS17, RPS19, RPS24, RPS26, RPS7, RUNX1, SBDS, SDHA, SDHAF2, SDHB, SDHC, SDHD, SERPINA2, SLTM, SLX4, SMAD4, SMARCA4, SMARCB1, SMARCE1, SPINK1, SPRED1, SRD5A2, STK11, SUFU, TGFBR2, TMEM127, TP53, TP73, TSC1, TSC2, VHL, WRN, WT1, WWOX, XPA, XPC, XRCC2, ZFHX3
Column: Data_Sheet_1.XLSX-Hereditary_cancer-Approved_symbol; Data_Sheet_1.XLSX-Hereditary_cancer-HGNC_ID
Caption: (Kalia et al., 2017). The virtual gene lists per panel can be found in **Supplementary File S1**  Contains lists of genes for each category of virtual panels  Click here for additional data file

Genes (244): ABCC9, ABCG5, ABCG8, ACTA1, ACTA2, ACTC1, ACTN2, ACVR2B, AGT, AGTR1, AGTR2, AKAP9, AKT3, ALMS1, ANK2, ANKRD1, APOA4, APOA5, APOB, APOC2, APOE, BAG3, BRAF, CACNA1C, CACNA2D1, CACNB2, CALM1, CALM3, CALR3, CASQ2, CAV3, CAVIN4, CBL, CBS, CETP, CFC1, CHD7, CITED2, COL3A1, COL5A1, COL5A2, COX15, CREB3L3, CRELD1, CRYAB, CSRP3, CTF1, CTNNA3, CYP2C19, CYP2C9, CYP4F2, DES, DMD, DNAJC19, DOLK, DPP6, DSC2, DSG2, DSP, DTNA, EFEMP2, ELN, EMD, EYA4, F10, F11, F12, F2, F3, F5, F7, F8, F9, FBN1, FBN2, FGB, FHL1, FHL2, FKRP, FKTN, FLNA, FLNC, FOXC1, FOXH1, FXN, GAA, GATA4, GATA6, GATAD1, GCKR, GDF1, GJA1, GJA5, GLA, GNAI2, GP1BA, GPD1L, GPIHBP1, HADHA, HCN4, HFE, HRAS, HRG, HSPB8, ILK, IRX4, ITGA2, ITGA3, ITGB2, ITGB3, JAG1, JPH2, JUP, KCNA5, KCND3, KCNE1, KCNE2, KCNE3, KCNH2, KCNJ2, KCNJ5, KCNJ8, KCNQ1, KLF10, KRAS, LAMA2, LAMA4, LAMP2, LDB3, LDLR, LDLRAP1, LEFTY2, LMF1, LMNA, LOX, LPL, LTBP2, MAP2K1, MAP2K2, MED13L, MTHFR, MTR, MTRR, MYBPC3, MYH11, MYH6, MYH7, MYL2, MYL3, MYLK, MYLK2, MYO6, MYOZ2, MYPN, NEBL, NEXN, NF1, NKX2-5, NKX2-6, NODAL, NOS3, NOTCH1, NOTCH2, NPPA, NRAS, PCSK9, PDLIM3, PIK3CA, PIK3R2, PITX2, PKP2, PLN, PRKAG2, PRKAR1A, PROC, PROS1, PTPN11, RAF1, RANGRF, RASA1, RBM10, RBM20, RYR1, RYR2, SALL4, SCN10A, SCN1B, SCN2B, SCN3B, SCN4B, SCN5A, SCO2, SDHA, SELENON, SEMA3E, SERPINE1, SGCB, SGCD, SGCG, SHOC2, SLC25A4, SLC2A10, SLCO1B1, SMAD2, SMAD3, SMAD4, SMAD6, SNTA1, SOS1, SPRED1, SREBF2, TAB2, TBX1, TBX20, TBX3, TBX5, TCAP, TFAP2B, TGFB1, TGFB2, TGFB3, TGFBI, TGFBR1, TGFBR2, TGFBR3, TGFBRAP1, THBD, TLL1, TMEM43, TMPO, TNNC1, TNNI3, TNNT2, TPM1, TRDN, TRPM4, TTN, TTR, TXNRD2, VCL, VKORC1, ZFPM2, ZHX3, ZIC3
Column: Data_Sheet_1.XLSX-Cardiovascular_diseases-Input
Caption: (Kalia et al., 2017). The virtual gene lists per panel can be found in **Supplementary File S1**  Contains lists of genes for each category of virtual panels  Click here for additional data file

Genes (257): ABCC9, ABCG5, ABCG8, ACTA1, ACTA2, ACTC1, ACTN2, ACVR2B, AGT, AGTR1, AGTR2, AGXT, AKAP9, AKT3, ALMS1, ANK2, ANKRD1, APOA4, APOA5, APOB, APOC2, APOE, BAG3, BRAF, CACNA1C, CACNA2D1, CACNB2, CALM1, CALM3, CALR3, CASQ2, CAV3, CAVIN4, CBL, CBS, CETP, CFC1, CFH, CHD7, CITED2, CNTN1, COL3A1, COL5A1, COL5A2, COX15, CREB3L3, CRELD1, CRYAB, CSRP3, CTF1, CTNNA3, CYP2C19, CYP2C9, CYP4F2, DES, DMD, DNAJC19, DOLK, DPP6, DSC2, DSC3, DSG2, DSP, DTNA, EFEMP2, ELN, EMD, ERLN, EYA4, F10, F11, F12, F2, F3, F5, F7, F8, F9, FBN1, FBN2, FGB, FHL1, FHL2, FKRP, FKTN, FLNA, FLNC, FOXC1, FOXH1, FXN, GAA, GATA4, GATA6, GATAD1, GCKR, GDF1, GJA1, GJA5, GLA, GNAI2, GP1BA, GPD1L, GPIHBP1, HADHA, HCN4, HFE, HRAS, HRG, HSPB8, ILK, IRX4, ITGA2, ITGA3, ITGB2, ITGB3, JAG1, JPH2, JUP, KCNA5, KCND3, KCNE1, KCNE2, KCNE3, KCNH2, KCNJ2, KCNJ5, KCNJ8, KCNQ1, KLF10, KRAS, LAMA2, LAMA4, LAMP2, LDB3, LDLR, LDLRAP1, LEFTY2, LMF1, LMNA, LOX, LPL, LTBP2, LTBP3, MAP2K1, MAP2K2, MAP4K5, MED13L, MTHFR, MTR, MTRR, MYBPC3, MYH11, MYH6, MYH7, MYL2, MYL3, MYLK, MYLK2, MYO6, MYOZ2, MYPN, NANOS3, NAT8, NEBL, NEXN, NF1, NKX2-5, NKX2-6, NODAL, NOS3, NOTCH1, NOTCH2, NPPA, NRAS, NRG1, PCSK9, PDLIM3, PIK3CA, PIK3R2, PITX2, PKP2, PLN, PRKAG2, PRKAR1A, PROC, PROS1, PTPN11, RAF1, RANGRF, RASA1, RBM10, RBM20, RNASE3, RYR1, RYR2, SALL4, SCN10A, SCN1B, SCN2B, SCN3B, SCN4B, SCN5A, SCO2, SDHA, SELENON, SEMA3E, SERPINE1, SGCB, SGCD, SGCG, SHOC2, SLC25A4, SLC2A10, SLCO1B1, SMAD2, SMAD3, SMAD4, SMAD6, SNTA1, SOS1, SPRED1, SREBF2, TAB2, TBX1, TBX20, TBX3, TBX5, TCAP, TFAP2B, TGFB1, TGFB2, TGFB3, TGFBI, TGFBR1, TGFBR2, TGFBR3, TGFBRAP1, THBD, TLL1, TMEM43, TMPO, TNNC1, TNNI3, TNNT2, TPM1, TRDN, TRPM4, TTN, TTR, TXNRD2, VCL, VKORC1, WWTR1, ZFPM2, ZHX3, ZIC3, ZNF160
Column: Data_Sheet_1.XLSX-Cardiovascular_diseases-Approved_symbol
Caption: (Kalia et al., 2017). The virtual gene lists per panel can be found in **Supplementary File S1**  Contains lists of genes for each category of virtual panels  Click here for additional data file

Genes (258): ABCC9, ABCG5, ABCG8, ACTA1, ACTA2, ACTC1, ACTN2, ACVR2B, AGT, AGTR1, AGTR2, AGXT, AKAP9, AKT3, ALMS1, ANK2, ANKRD1, APOA4, APOA5, APOB, APOC2, APOE, BAG3, BRAF, CACNA1C, CACNA2D1, CACNB2, CALM1, CALM3, CALR3, CASQ2, CAV3, CAVIN4, CBL, CBS, CETP, CFC1, CFH, CHD7, CITED2, CNTN1, COL3A1, COL5A1, COL5A2, COX15, CREB3L3, CRELD1, CRYAB, CSRP3, CTF1, CTNNA3, CYP2C19, CYP2C9, CYP4F2, DES, DMD, DNAJC19, DOLK, DPP6, DSC2, DSC3, DSG2, DSP, DTNA, EFEMP2, ELN, EMD, ERLN, EYA4, F10, F11, F12, F2, F3, F5, F7, F8, F9, FBN1, FBN2, FGB, FHL1, FHL2, FKRP, FKTN, FLNA, FLNC, FOXC1, FOXH1, FXN, GAA, GATA4, GATA6, GATAD1, GCKR, GDF1, GJA1, GJA5, GLA, GNAI2, GP1BA, GPD1L, GPIHBP1, HADHA, HCN4, HFE, HRAS, HRG, HSPB8, ILK, IRX4, ITGA2, ITGA3, ITGB2, ITGB3, JAG1, JPH2, JUP, KCNA5, KCND3, KCNE1, KCNE2, KCNE3, KCNH2, KCNJ2, KCNJ5, KCNJ8, KCNQ1, KLF10, KRAS, LAMA2, LAMA4, LAMP2, LDB3, LDLR, LDLRAP1, LEFTY2, LMF1, LMNA, LOX, LPL, LTBP2, LTBP3, MAP2K1, MAP2K2, MAP4K5, MED13L, MTHFR, MTR, MTRR, MYBPC3, MYH11, MYH6, MYH7, MYL2, MYL3, MYLK, MYLK2, MYO6, MYOZ2, MYPN, NANOS3, NAT8, NEBL, NEXN, NF1, NKX2-5, NKX2-6, NODAL, NOS3, NOTCH1, NOTCH2, NPPA, NRAS, NRG1, PCSK9, PDLIM3, PIK3CA, PIK3R2, PITX2, PKP2, PLN, PRKAG2, PRKAR1A, PROC, PROS1, PTPN11, RAF1, RANGRF, RASA1, RBM10, RBM20, RNASE3, RYR1, RYR2, SALL4, SCN10A, SCN1B, SCN2B, SCN3B, SCN4B, SCN5A, SCO2, SDHA, SELENON, SEMA3E, SERPINE1, SGCB, SGCD, SGCG, SHOC2, SLC25A4, SLC2A10, SLCO1B1, SMAD2, SMAD3, SMAD4, SMAD6, SNTA1, SOS1, SPRED1, SREBF2, TAB2, TAFAZZIN, TBX1, TBX20, TBX3, TBX5, TCAP, TFAP2B, TGFB1, TGFB2, TGFB3, TGFBI, TGFBR1, TGFBR2, TGFBR3, TGFBRAP1, THBD, TLL1, TMEM43, TMPO, TNNC1, TNNI3, TNNT2, TPM1, TRDN, TRPM4, TTN, TTR, TXNRD2, VCL, VKORC1, WWTR1, ZFPM2, ZHX3, ZIC3, ZNF160
Column: Data_Sheet_1.XLSX-Cardiovascular_diseases-HGNC_ID
Caption: (Kalia et al., 2017). The virtual gene lists per panel can be found in **Supplementary File S1**  Contains lists of genes for each category of virtual panels  Click here for additional data file

Genes (613): AARS1, AARS2, ABCA7, ABCB7, ABCD1, ABHD12, ABHD5, ACAD9, ACADL, ACADM, ACADS, ACADVL, ACO2, ACOX1, ACTA1, ACTB, ACVR1, ACY1, ADAR, ADCY5, ADCY6, ADGRG1, AFG3L2, AGA, AGL, AGRN, AHI1, AIFM1, AIMP1, AIRE, ALDH18A1, ALDH3A2, ALDH5A1, ALG2, ALG6, ALS2, AMACR, AMPD1, ANG, ANO10, ANO5, AP4B1, AP4E1, AP4M1, AP4S1, AP5Z1, APOE, APP, APTX, ARFGEF2, ARG1, ARHGEF10, ARL13B, ARSA, ARX, ASAH1, ASPA, ATCAY, ATL1, ATM, ATP13A2, ATP1A3, ATP2A1, ATP2B4, ATP6AP2, ATP7A, ATP7B, ATP8A2, ATXN2, AUH, BAG3, BCAP31, BCS1L, BEAN1, BIN1, BRAF, BSCL2, BTD, C19orf12, CA2, CA8, CACNA1A, CACNA1G, CACNA1S, CACNB4, CAPN3, CAV3, CAVIN1, CC2D2A, CCDC88C, CCT5, CEP290, CFL2, CHAT, CHKB, CHMP2B, CHRM1, CHRNA1, CHRNB1, CHRND, CHRNE, CHRNG, CHST14, CLCN1, CLCN2, CLN3, CLN5, CLN6, CLN8, CNTN1, COL12A1, COL4A1, COL4A2, COL6A1, COL6A2, COL6A3, COLQ, COMT, COQ2, COQ8A, COQ9, COX10, COX15, COX6B1, CP, CPT2, CRPPA, CRYAB, CSF1R, CSTB, CTC1, CTDP1, CTSD, CYP27A1, CYP7B1, D2HGDH, DAG1, DAO, DARS2, DCAF17, DCTN1, DES, DLAT, DMD, DMPK, DNAJB2, DNAJB6, DNAJC19, DNAJC5, DNAJC6, DNM2, DNMT1, DOK7, DPAGT1, DPM1, DPM3, DPP6, DRD1, DST, DYNC1H1, DYSF, EARS2, EGR2, EIF2B1, EIF2B2, EIF2B3, EIF2B4, EIF2B5, EIF4G1, ELOVL4, ELP1, EMD, ENO3, ENTPD1, EPM2A, ERBB3, ERBB4, ERCC2, ERCC3, ERCC4, ERCC5, ERCC6, ERCC8, ERLIN2, ETFA, ETFB, ETFDH, EXOSC3, FA2H, FARS2, FASTKD2, FBLN5, FBN2, FBXO7, FGD4, FGF14, FHL1, FIG4, FKBP10, FKBP14, FKRP, FKTN, FLNC, FLVCR1, FMR1, FOLR1, FOXG1, FOXRED1, FTL, FUCA1, FUS, FXN, GAA, GAD1, GALC, GAN, GATA3, GBA1, GBE1, GCDH, GCH1, GDAP1, GFAP, GFM1, GFPT1, GJB1, GJC2, GLA, GLB1, GLE1, GM2A, GNE, GOSR2, GRM1, GRN, GYG1, GYS1, HACE1, HADH, HADHA, HADHB, HARS1, HCN1, HEPACAM, HEXA, HEXB, HFE, HK1, HMGCL, HOXD10, HPRT1, HSD17B4, HSPB1, HSPB3, HSPB8, HSPD1, HTRA1, HTRA2, HYCC1, IDS, IFIH1, IGHMBP2, INF2, ISCU, ITGA7, ITM2B, ITPR1, KANK1, KARS1, KBTBD13, KCNA1, KCNC3, KCND3, KCNE3, KCNJ10, KCNJ2, KCNJ5, KCNMA1, KCNQ2, KCTD7, KIF1A, KIF1B, KIF5A, KLHL9, L1CAM, L2HGDH, LAMA1, LAMA2, LAMB2, LAMP2, LARGE1, LDB3, LDHA, LITAF, LMNA, LMNB1, LMNB2, LPIN1, LRP4, LRPPRC, LRRK2, LRSAM1, LYST, MAPT, MARS2, MATR3, MCOLN1, MECP2, MED25, MEGF10, MFN2, MFSD8, MLC1, MMACHC, MPV17, MPZ, MRE11, MSTN, MTFMT, MTHFR, MTM1, MTMR14, MTMR2, MTPAP, MTRFR, MTTP, MUSK, MYBPC1, MYF6, MYH14, MYH2, MYH3, MYH7, MYH8, MYOT, NAGLU, NDRG1, NDUFA1, NDUFA12, NDUFA2, NDUFA9, NDUFAF1, NDUFAF2, NDUFAF5, NDUFAF6, NDUFS1, NDUFS2, NDUFS3, NDUFS4, NDUFS7, NDUFS8, NDUFV1, NEB, NEFH, NEFL, NEK1, NEU1, NGF, NHLRC1, NIPA1, NKX2-1, NLGN1, NOP56, NOTCH3, NPC1, NPC2, NPHP1, NTRK1, NUBPL, NUP62, OCLN, OCRL, OPA1, OPA3, OPTN, ORAI1, PABPN1, PANK2, PARK7, PAX6, PC, PDE10A, PDE8B, PDGFB, PDHA1, PDHX, PDP1, PDSS1, PDSS2, PDYN, PEX1, PEX10, PEX11B, PEX12, PEX13, PEX14, PEX16, PEX19, PEX2, PEX26, PEX3, PEX5, PEX6, PEX7, PFKM, PFN1, PGAM2, PGK1, PGM1, PHGDH, PHKA1, PHKB, PHYH, PIEZO2, PIK3R5, PINK1, PIP5K1C, PLA2G6, PLEC, PLEKHG5, PLOD2, PLP1, PMM2, PMP22, PMPCA, PNKD, PNKP, PNPLA2, PNPLA6, POLG, POLG2, POLH, POLR1C, POLR3A, POLR3B, POMGNT1, POMT1, POMT2, PON1, PON2, PON3, PPP2R2B, PPT1, PQBP1, PREPL, PRF1, PRICKLE1, PRKCG, PRKN, PRKRA, PRNP, PRPH, PRPS1, PRRT2, PRX, PSAP, PSAT1, PSEN1, PSEN2, PTEN, PUS1, PYGM, RAB39B, RAB3GAP1, RAB3GAP2, RAB7A, RAPSN, REEP1, RELN, RETREG1, RNASEH2A, RNASEH2B, RNASEH2C, RNASET2, RNF170, RPGRIP1L, RPIA, RRM2B, RTN2, RUBCN, RYR1, SACS, SAMHD1, SBF2, SCN10A, SCN2A, SCN4A, SCN8A, SCN9A, SCO2, SCP2, SDHA, SDHAF1, SDHB, SELENON, SETX, SGCA, SGCB, SGCD, SGCE, SGCG, SH3TC2, SIGMAR1, SIL1, SLC12A6, SLC16A1, SLC16A2, SLC17A5, SLC19A3, SLC1A3, SLC20A2, SLC22A5, SLC25A12, SLC25A15, SLC25A20, SLC2A1, SLC30A10, SLC33A1, SLC5A7, SLC6A1, SLC6A3, SMPD1, SNCA, SOD1, SOX10, SPART, SPAST, SPG11, SPG21, SPG7, SPR, SPTBN2, SPTLC1, SPTLC2, SQSTM1, SRCAP, STIM1, STX11, STXBP2, SUCLA2, SUMF1, SURF1, SYNE1, SYNE2, SYT14, SYT2, TACO1, TAF1, TAF15, TARDBP, TBCE, TBK1, TCAP, TDP1, TENM4, TGM6, TH, THAP1, TIMM8A, TK2, TMEM216, TMEM43, TMEM67, TMEM70, TNNI2, TNNT1, TNNT3, TOMM40, TOR1A, TPM2, TPM3, TPP1, TREM2, TREX1, TRIM32, TRPA1, TRPV4, TSEN54, TSFM, TTBK2, TTC19, TTN, TTPA, TTR, TUFM, TYMP, TYROBP, UBA1, UBQLN2, UCHL1, UNC13D, UQCRQ, VAPB, VCP, VEGFA, VLDLR, VMA21, VPS13A, VPS35, VRK1, WASHC5, WDR45, WDR81, WFS1, WNK1, WWOX, XK, XPA, XPC, YARS1, YARS2, ZFYVE26, ZFYVE27
Column: Data_Sheet_1.XLSX-Neurodegenerative_neurologica-Input
Caption: (Kalia et al., 2017). The virtual gene lists per panel can be found in **Supplementary File S1**  Contains lists of genes for each category of virtual panels  Click here for additional data file

Paper: PMC7338716 (part 1 of 2)
